Paper: PMC13635821
Source: Rummagene, which extracts columns of genes from supplementary tables. Genes are given as human symbols even where the study used another organism, and not in the table's order.

Column: v1.xml-Table_1-Gene
Genes (16): GOLGA7 HNRNPA2B1 MFAP3L CTTN PPBP DNAJB6 SAMD9L OAS1 IFI44L IFI35 SELP RAB27B IFIH1 KAT2B PRKAR2B F13A1
